Paper: PMC11036112
Source: Rummagene, which extracts columns of genes from supplementary tables. Genes are given as human symbols even where the study used another organism, and not in the table's order.

Column: uxae008.nxml-Table_1-Genetic_defect
Genes (22): ARHGEF1 ATP6AP1 CD19 CD81 CR2 CTLA4 IKZF1 IRF2BP2 LRBA MOGS NFKB1 NFKB2 PIK3CG POU2AF1 PTEN RAC2 SEC61A1 SH3KBP1 TNFRSF13B TNFRSF13C TNFSF12 TRNT1
